Source: Rummagene, which extracts columns of genes from supplementary tables. Genes are given as human symbols even where the study used another organism, and not in the table's order.

Genes (70): ABCA13, ACAP1, ADAP1, ADH4, ALDH7A1, BICC1, C1QTNF9, C7orf57, CCL25, CERK, CPEB4, CYFIP1, DAAM1, DLGAP2, DNHD1, FGF12, FHIP1A, GATA4, GGTA1, GIMAP4, GINS2, GMDS, GNA12, GSDMD, HCN2, HDAC4, HLA-E, IZUMO1, IZUMO2, JAM3, KIF26A, KLHDC7B, LAMB2, LCE1C, METTL21C, METTL24, MYO10, MYO1D, MYOG, MYOM2, NFIX, NINJ2, NRN1, NUBP1, OR4C13, OR4P4, PDE7A, PFKP, PGBD5, PGGHG, PLD5, PM20D1, PPP4R2, PRDM9, RASGEF1C, RCOR2, RIN3, RPH3AL, SDHAF1, SDK2, SGK2, SORCS2, TCERG1L, TEC, TMEM140, TTC21B, URAD, ZFYVE28, ZMIZ1, ZNF665
Column: 11689_2020_9324_MOESM7_ESM.xlsx-Supp_table_1-gene_UCSC_RefGene_Name
Caption: compared with age-, and tissue-matched controls (n = 35, n = 54, respectively) at 426,55**1**  Additional file 7: Supplementary Tables S1, Table S2, Table S3

Genes (124): ABCA13, ACAP1, ADAMTS16, ADARB2, ADGRA1, ADGRD1, AHRR, ANKRD13A, ATF3, C1QTNF9, C2CD2L, C7orf57, CAMTA1, CCDC33, CDH13, CELSR2, COLEC10, COLGALT2, CRB2, CSMD1, CTCFL, DGKQ, DLG5, DNHD1, DRD4, EMC2, FCGR2C, FOXR1, GATA4, GCSAML, GIPR, GLO1, GNA12, GNA15, GPR37, GUSB, HCK, HCN2, HECW1, HFE, HLA-DPB1, HLA-DQB1, HLA-DRB1, HSF1, IGHMBP2, INPP5A, IZUMO1, JAM3, KIF26A, KLF11, LEKR1, LIF, LPCAT1, MACROH2A2, MANEA, MAST3, MBOAT2, METTL21C, METTL24, MRGBP, MRPL41, MST1R, MYBPC2, MYO10, MYOM2, NALCN, NEURL1, NFIX, NID2, NINJ2, NLRP5, NPHS2, NPR2, NRN1, NUBP1, OLFM3, OR4P4, OSBP2, PGBD5, PGGHG, PIK3CD, PKP3, PM20D1, PPFIA4, PPM1L, PRDM9, PROZ, RAMP1, RASGEF1C, RCBTB1, RCOR2, RFPL2, RPH3AL, SCGB1D4, SCN2B, SDK2, SGK2, SLC16A8, SLC25A37, SLC27A1, SLC45A4, SLC9A3, SLITRK3, SMCO4, SNTB1, SPMIP3, SPSB1, SPTBN1, TBC1D1, TCERG1L, TEC, TENT4A, TMEM140, TMEM163, TMEM184A, TTC21B, URAD, USP50, YOD1, ZDHHC20, ZFAND2A, ZFPM1, ZNF23, ZNF697
Column: 11689_2020_9324_MOESM7_ESM.xlsx-Supp_table_2-gene_UCSC_RefGene_Name
Caption: compared with age-, and tissue-matched controls (n = 35, n = 54, respectively) at 426,55**1**  Additional file 7: Supplementary Tables S1, Table S2, Table S3

Paper: PMC7429807
